Source: Rummagene, which extracts columns of genes from supplementary tables. Genes are given as human symbols even where the study used another organism, and not in the table's order.

Genes (51): SPAG5 FSTL1 SLC35C1 FANCA MED27 ZBTB44 RETN MLPH ATP1B3 DUSP9 S100A11 TMCC2 CLEC10A RXRA CYP39A1 POLA2 KIAA0319 TNNC1 HIP1 DDX28 PITRM1 CAMTA1 COG4 FGF18 NIN VPS33A DTL CSNK1G3 ZBTB48 RCE1 COQ9 KCMF1 GINS2 TFG ZMYM4 IFT57 TK1 SAMD4B NDRG1 RBM7 RNASEH1 DHX16 NR1H4 ELAC1 SPC25 RABIF LLGL2 CRIM1 DIXDC1 H1-5 RANBP10
Column: genes-10-00466.nxml--Gene_Name
Caption: genes involved in all the minimal driver gene sets, we selected 51 signature genes (**Table 2**)  The signature genes in our workDIXDC1ZBTB44CRIM1RCE1KCMF1CSNK1G3RXRASLC35C1ELAC1IFT57RANBP10RABIFCOG4CAMTA1HIST1H1BHIP1RNASEH1ZBTB48TFGS100A11CLEC10ANINPITRM1KIAA0319FSTL1LLGL2RETNDTLZMYM4CYP39A1NR1H4MLPHVPS33ARBM7DDX28SPC25GINS2DUSP9COQ9NDRG1TMCC2SAMD4BPOLA2SPAG5TNNC1TK1MED27DHX16FGF18ATP1B3FANCA

Paper: PMC6627827
